Paper: PMC3315540
Gene lists read by software from the paper's tables and supplementary files (Rummagene). Names were converted to human gene symbols, whatever the organism studied; row order is not kept.

Column: pone.0032907.s004.xls-101_gene_raw_data-Unnamed_1; pone.0032907.s004.xls-Mammalian_Phenotype_MP-Input; pone.0032907.s004.xls-Human_disease_OMIM-Input
Caption: **Table S2**  The information for the 101 identified hypertension susceptibility genes collected from the GAD, OMIM, and MGI databases. (XLS)  Click here for additional data file
Genes (94): DNHD1, TLCD4, ZIM2, ITGB5, OR51M1, IGF1, ARMH4, IL17RD, VCAN, ACTN4, SLC17A3, SORCS3, CSNK1G3, PIKFYVE, OR52D1, SYNDIG1, RGS12, TBC1D22A, MECOM, ALK, ANK2, CNTN1, DAP, ACACA, CADPS, RNF168, IGF1R, SLC25A13, OR51I2, ZNF280B, GABRB1, PRRX2, ITIH2, CENPC, MGAT4C, DLGAP2, SUMF1, MAGI2, FCHO1, FOCAD, PDE3A, LARS1, TCF7L1, FAS, COPZ1, GRB14, NFIB, KIAA0232, HLCS, SH3RF2, STAT4, PLEKHB2, ITSN1, OBSCN, ANO10, SLC4A4, CABCOCO1, RANGAP1, CYP7B1, CAPN13, COMMD7, MAST2, CSF1, NEK10, SFMBT1, FURIN, ATP7B, FMO5, MPP7, AGR3, PIK3C2B, WWOX, TAF1B, SGPL1, TTC12, HTT, CLIC5, RNF144A, ACTR2, SYNE2, MAPK10, TLX1, AFG1L, COMMD2, DGKH, GABRG1, ABCG5, AP3S1, ADAMTSL1, SH3BP4, ALCAM, LPIN1, SRGAP2, EQTN
